Source: Rummagene, which extracts columns of genes from supplementary tables. Genes are given as human symbols even where the study used another organism, and not in the table's order.

Genes (32): TPD52L2, NUDT21, PDP1, PSMD7, MDH2, FUS, ME2, GPD2, AHNAK, CYP51A1, CAVIN1, HSPD1, HYOU1, GANAB, PTGIS, BCAP31, COPA, TUFM, SND1, SERPINH1, NISCH, SRP54, PRPF19, VAPA, PDXDC1, LARP4, VPS13A, NUMA1, HADHA, UGGT1, OAT, P4HA1
Column: ajplung.00282.2022.nxml--Unnamed_3

Paper: PMC10042596
